Paper: PMC11682960
Gene lists read by software from the paper's tables and supplementary files (Rummagene). Names were converted to human gene symbols, whatever the organism studied; row order is not kept.

Column: fimmu-15-1410904.nxml-Table_1-Gene
Genes (7): AIM2, GAPDH, GSDMD, IL6, NLRC4, NLRP1, NLRP3
